Paper: PMC7914354
Source: Rummagene, which extracts columns of genes from supplementary tables. Genes are given as human symbols even where the study used another organism, and not in the table's order.

Column: thnov11p3932.nxml--Name
Caption: and was calculated using the 2-ΔΔCt method. The primer sequences are shown in Table **1**  Primer sequences used for qRT-PCRUSP28Cdk19USP13PTPRDDACH1TMEM170BFOXP1TXNRD1CDH1ATG12NKX3-1CCNCBLL10TBL1XR1
Genes (12): ATG12, CCNC, CDH1, DACH1, FOXP1, NKX3-1, PTPRD, TBL1XR1, TMEM170B, TXNRD1, USP13, USP28
